Paper: PMC9126928 (part 5 of 5)
Source: Rummagene, which extracts columns of genes from supplementary tables. Genes are given as human symbols even where the study used another organism, and not in the table's order.

Column: 41421_2022_394_MOESM4_ESM.xlsx-S0-Differentially_Expressed_Genes_DEGs_of_HFSCs_were_Identified_by_Function_FindMarkers_of_Scran_R_Package_Using_Wilcox_Method_S0vsIBL_mORS_IF
Caption: HFSCs (hHFSCs) by subclustering the SC1 plus SC2 populations. Four subclusters (S0, S1, S2, **S3**)  Supplementary table S3
Genes (6): CAVIN1, COL17A1, DST, KRT15, LAMB3, SAA1

Column: 41421_2022_394_MOESM4_ESM.xlsx-S1-Differentially_Expressed_Genes_DEGs_of_HFSCs_were_Identified_by_Function_FindMarkers_of_Scran_R_Package_Using_Wilcox_Method_S1vsIBL_mORS_IF
Caption: HFSCs (hHFSCs) by subclustering the SC1 plus SC2 populations. Four subclusters (S0, S1, S2, **S3**)  Supplementary table S3
Genes (18): ALDH3A1, ANKH, CAV1, CAVIN1, CAVIN3, CCN2, COL17A1, CRIM1, DKK3, DST, FST, IFITM3, KRT15, LAMB3, RCAN1, SELENOM, SERPINE2, VIM

Column: 41421_2022_394_MOESM4_ESM.xlsx-S2-Differentially_Expressed_Genes_DEGs_of_HFSCs_were_Identified_by_Function_FindMarkers_of_Scran_R_Package_Using_Wilcox_Method_S2vsIBL_mORS_IF
Caption: HFSCs (hHFSCs) by subclustering the SC1 plus SC2 populations. Four subclusters (S0, S1, S2, **S3**)  Supplementary table S3
Genes (27): BOC, CAV1, CAVIN1, CCDC3, COL17A1, CXCL14, DCN, DIO2, DKK3, DST, EMP3, FGL2, FRZB, GAS1, GAS6, HTRA1, IGFBP7, ITM2A, KRT15, KRT19, LAMB3, SCRG1, SELENOM, SERPINF1, SFRP1, TCEAL2, VIM

Column: 41421_2022_394_MOESM4_ESM.xlsx-S3-Differentially_Expressed_Genes_DEGs_of_HFSCs_were_Identified_by_Function_FindMarkers_of_Scran_R_Package_Using_Wilcox_Method_S3vsIBL_mORS_IF
Caption: HFSCs (hHFSCs) by subclustering the SC1 plus SC2 populations. Four subclusters (S0, S1, S2, **S3**)  Supplementary table S3
Genes (57): ALAD, APLP2, BGN, CAV1, CDH13, COL16A1, COL17A1, COL18A1, COMP, CPE, CREB5, CRIM1, CRLF1, CXCL14, DST, EDN2, EFEMP2, FGF18, FGL2, FLNA, GCLC, GCLM, HTRA1, IGFBP7, ISYNA1, ITGB1, ITM2A, KRT15, KRT8, LAMB3, LGR5, LTBP2, MEST, MGP, MXRA5, NMB, PDPN, PMEPA1, PYGL, RAMP1, RARRES2, RNF152, SERPING1, SFRP1, SHISA2, SLC27A6, SLC38A5, SLC7A1, SLC7A5, SLC7A8, SPARC, THBS1, THBS2, TIMP1, TIMP3, TNC, TNFRSF12A

Column: 41421_2022_394_MOESM3_ESM.xlsx-IBL-Differentially_Expressed_Genes_DEGs_of_HFs_were_Identified_by_Function_FindMarkers_of_scran_R_Package_Using_Wilcox_Method_FDR_0_01_average_AUC_0_7
Caption: to hair formation. This pattern fits well with knowledge from seminal mouse studies10,19. Interestingly, SC**2**  Supplementary table S2
Genes (96): ACTN1, AHNAK, AHNAK2, ANXA2, APOC1, APOE, BARX2, BTG1, CALD1, CALML3, CAPNS2, CBLN2, CCND1, CD109, CD44, CDH1, CHST2, CLDN1, CLIP1, CLTB, CRABP2, CRIP2, CRYAB, CYP1B1, DEGS1, DSC2, DSC3, DSG3, DSP, DYNLL1, EFNA5, EZR, FABP5, FLNB, FXYD3, GJA1, GJB2, GJB6, HES4, HOPX, HSPA2, HSPB1, ID4, IFFO2, ITPRID2, JUP, KRT14, KRT16, KRT17, KRT5, KRT6A, KRT6B, KRT6C, LGALS7, LGALS7B, LMNA, LYPD3, LYPD6B, MRC2, MYL6, NECTIN1, NUPR1, OLFM2, PALLD, PARM1, PDZRN3, PERP, PHGDH, PKP1, PPDPF, S100A1, S100A10, S100A11, S100A14, S100A16, S100A2, SDC1, SFRP1, SLC1A6, SMCO4, SOSTDC1, SOX9, SPINT2, TAGLN2, TLE1, TM4SF1, TMSB10, TMSB4X, TRAPPC8, TRIM29, TUBA4A, TUBB2A, VSNL1, YWHAQ, YWHAZ, ZFP36L1

Column: 41421_2022_394_MOESM3_ESM.xlsx-CO-Differentially_Expressed_Genes_DEGs_of_HFs_were_Identified_by_Function_FindMarkers_of_scran_R_Package_Using_Wilcox_Method_FDR_0_01_average_AUC_0_7
Caption: to hair formation. This pattern fits well with knowledge from seminal mouse studies10,19. Interestingly, SC**2**  Supplementary table S2
Genes (181): ACADVL, ADIRF, AFAP1L2, ALDH2, ALOX15B, AOPEP, APCDD1, APOD, ARMC10, ASCL4, ASS1, ATG4B, ATOX1, ATP6V0E2, BICDL2, BIN2, BTF3, BTG3, CALHM4, CALML3, CAMK2N1, CAPN12, CCDC85B, CDC42EP1, CDKN2B, CITED4, CLDN10, CLIC3, COA4, CUL3, CYRIA, CYSTM1, DAPL1, DBI, DENND10, DNAJC7, DNASE1L2, DRAP1, DSG4, DYNC1I1, EEF1B2, EFHD1, EIF2B3, EIF2S2, EIF3D, EIPR1, ELAC2, ETFA, EXOSC1, F12, FABP4, GAN, GGH, GJB2, GOLGA7B, GPNMB, GPR15LG, H2AJ, HAGH, HEPHL1, HES2, HHIP, HMGCS1, HOMER2, HOXC13, HPS4, HSD17B10, HSPA14, HSPA2, ID1, ID3, IDH2, IFT57, ITM2B, KCNK7, KLF5, KRT31, KRT35, KRT36, KRT83, KRT85, KRTAP11-1, LAD1, LAMP5, LAP3, LDHB, LEF1, LGALS3, LGALS7, LGMN, LRRC58, LY6G6D, MACROH2A1, MAD1L1, MAFB, MCUB, MED4, METAP2, MIOS, MSX2, MT1X, MT4, MYH14, NME1, NPDC1, NSMCE3, NSMCE4A, PDCD4, PGP, PHLDA3, PITHD1, PJA1, PLAC9, PPM1K, PPP2R1B, PRDX6, PRKAG2, PRR9, PRSS23, PSMA2, PSMB6, PSORS1C2, PTP4A1, PTPRE, RAB6A, RETREG1, RGS12, RGS14, RIDA, RNF145, RNF8, RNPEP, RPL11, RPL22L1, RPL23A, RPL27, RPL37, RPL37A, RPL7A, RPLP0, RPLP1, RPLP2, RPS10, RPS12, RPS17, RPS23, RPS26, RPS28, RPS29, RPS3A, RPS8, SAMD8, SDHB, SDR16C5, SELENBP1, SERBP1, SFN, SLC1A5, SLC44A1, SMAGP, SNRPD3, SSX2IP, STARD10, SULT2B1, TARS1, TESC, TGM3, TLE4, TMEM54, TOMM5, TPD52, TPRG1, TPST2, TXNRD1, UNC5B, UQCRQ, VDAC2, VRK1, YBX3, ZNF185, ZNG1A

Column: 41421_2022_394_MOESM3_ESM.xlsx-IF-Differentially_Expressed_Genes_DEGs_of_HFs_were_Identified_by_Function_FindMarkers_of_scran_R_Package_Using_Wilcox_Method_FDR_0_01_average_AUC_0_7
Caption: to hair formation. This pattern fits well with knowledge from seminal mouse studies10,19. Interestingly, SC**2**  Supplementary table S2
Genes (203): ABHD5, ABLIM1, ACP5, ACTN1, ADAM15, ADAMTS15, ADGRL3, AHNAK, AHNAK2, AK1, ALDH3A2, ALDH3B2, AQP3, ARL5A, ARLN, ATP6V0A4, ATP6V1B2, ATP6V1C2, B4GALNT2, BARX2, BBOX1, BICDL2, C5orf46, CA2, CA6, CALHM5, CALM2, CALML3, CALML5, CARD18, CASP14, CD24, CDKN1A, CDKN2B, CEBPB, CERS4, CHI3L2, CHMP4B, CIDEA, CKB, CLCA2, CLDN1, CLDN4, CLIC1, CLIC3, CLIP1, CLTB, CLU, CMTM6, CNKSR3, COX8A, CPE, CRABP2, CREG1, CST6, CSTA, CSTB, CTNNBIP1, DAPK2, DBI, DEFB1, DHCR24, DMKN, DSC3, DSG1, DSP, DYNLT3, EGR2, EHF, EIF6, EMP2, ENDOU, EPHX3, EPS8L1, ERBB2, ERBB3, FAXDC2, FBXO32, FILIP1L, FOXC1, FXYD3, GATM, GFUS, GGT6, GJB2, GJB3, GJB5, GJB6, GLTP, GLUL, GRHL1, GSDMA, GSN, GSTA4, GSTP1, HEBP2, HSD17B2, IFFO2, IL20RB, IL34, IMPA2, IRX3, ITGB5, ITM2B, JUP, KANK1, KLF4, KLK1, KLK11, KLK7, KRT16, KRT17, KRT6A, KRT6B, KRT79, KRT80, KRTDAP, LAD1, LCE1C, LY6G6C, LYPD3, MACF1, MAPK13, MAST4, MFGE8, MGST2, MPST, MSRB3, NAGK, NAPRT, NCK1, NDRG2, NEBL, NIBAN2, NIPAL2, NUPR1, PALLD, PDCD4, PDZK1IP1, PERP, PKP1, PLAAT3, PLIN2, PNLIPRP3, PPDPF, PYCARD, PYDC1, QSOX1, RAB11A, RAB25, RAD23B, RARRES1, RASD1, RBP1, S100A7, S100A8, S100A9, SACK1A, SACK1G, SBSN, SDC1, SDCBP2, SELENOP, SERF2, SH3BGRL3, SHF, SLC15A1, SLC25A5, SLC40A1, SLC6A14, SMCO4, SOX7, SOX9, SPINK5, SPINT2, SPRR1B, SPTLC3, SPTSSB, SQOR, SULT2B1, SYNGR1, TACSTD2, THBS2, TMEM154, TMEM40, TMEM45A, TMPRSS11E, TMSB4X, TPM1, TRIM29, TST, TSTD1, TUBA4A, UBALD2, UBR4, UNC5B, UNC93A, VAMP8, YBX3, YWHAQ, ZBTB7C, ZG16B, ZNF706

Column: 41421_2022_394_MOESM3_ESM.xlsx-mORS-Differentially_Expressed_Genes_DEGs_of_HFs_were_Identified_by_Function_FindMarkers_of_scran_R_Package_Using_Wilcox_Method_FDR_0_01_average_AUC_0_7
Caption: to hair formation. This pattern fits well with knowledge from seminal mouse studies10,19. Interestingly, SC**2**  Supplementary table S2
Genes (78): AHNAK2, ANXA2, APOE, AQP3, ATP5ME, C19orf33, C5orf46, CALML3, CALML5, CARD18, CHCHD10, CHI3L2, CIDEA, CLDN1, CLTB, COX4I1, COX5B, COX6C, COX7B, COX8A, CRABP2, CREG1, CSTA, CSTB, DEFB1, DEGS1, DMKN, DSC3, DSG1, DSP, EGR2, EIF3K, EMP2, EPHX3, FGFBP1, FXYD3, GATM, GJB3, GSTA4, HINT1, IGFL2, IMPA2, KLK1, KRT1, KRT10, KRT17, KRT5, KRT6A, KRT6B, KRTDAP, LGALS7, LGALS7B, LY6D, LYPD3, MYL6, PDZK1IP1, PERP, PKP1, PTN, RAB25, RBP1, RPL28, S100A11, S100A14, S100A16, S100A7, S100A8, S100A9, SBSN, SH3BGRL3, SLC25A5, SPINK5, TMEM45A, TMSB4X, TPM1, TXN, TYMP, ZG16B

Column: 41421_2022_394_MOESM3_ESM.xlsx-SC1-Differentially_Expressed_Genes_DEGs_of_HFs_were_Identified_by_Function_FindMarkers_of_scran_R_Package_Using_Wilcox_Method_FDR_0_01_average_AUC_0_7
Caption: to hair formation. This pattern fits well with knowledge from seminal mouse studies10,19. Interestingly, SC**2**  Supplementary table S2
Genes (74): ALDH3A1, AQP3, ATP1B3, B2M, C12orf75, C1QTNF12, CAV1, CAVIN1, CD9, COL17A1, COMMD6, DST, EEF1A1, EEF1D, EEF2, EIF3E, GPX4, HIGD2A, HLA-A, HLA-B, HNRNPA1, IFITM3, IMPA2, KRT14, KRT15, KRT5, LAMB3, MT-ND1, MT-ND2, MT-ND3, NFIB, NOP53, NPM1, PDLIM1, PTMA, PTN, RACK1, RPL10, RPL10A, RPL12, RPL13, RPL13A, RPL21, RPL28, RPL3, RPL30, RPL31, RPL32, RPL34, RPL35A, RPL36, RPL39, RPL41, RPL5, RPL7, RPL8, RPLP1, RPS15, RPS18, RPS19, RPS20, RPS25, RPS27, RPS27A, RPS28, RPS4X, RPS5, RPS6, RPS8, RPS9, S100A2, SAA1, TXNIP, ZFP36L2

Column: 41421_2022_394_MOESM3_ESM.xlsx-PR-Differentially_Expressed_Genes_DEGs_of_HFs_were_Identified_by_Function_FindMarkers_of_scran_R_Package_Using_Wilcox_Method_FDR_0_01_average_AUC_0_7
Caption: to hair formation. This pattern fits well with knowledge from seminal mouse studies10,19. Interestingly, SC**2**  Supplementary table S2
Genes (190): ACAT2, ANP32B, ANP32E, AOPEP, ASF1B, ASPM, AURKB, BIRC5, BUB3, C1QTNF12, CACYBP, CBX3, CBX5, CCDC34, CCNA2, CCNB1, CCNB2, CDC20, CDCA4, CDK1, CDK4, CDKN3, CENPF, CENPH, CENPK, CENPM, CENPN, CENPW, CKS1B, CKS2, DDX39A, DEK, DNAJC9, DNMT1, DTYMK, DUT, DYNC2I2, EEF1B2, EIF4EBP1, ENO1, ERH, EXOSC8, EZH2, FBL, FBLN1, FDPS, FEN1, GAPDH, GGH, GINS2, GMNN, H2AX, H2AZ1, H2AZ2, H3-3A, H4C3, HADH, HELLS, HMGB1, HMGB2, HMGB3, HMGN1, HMGN2, HNRNPA0, HNRNPA1, HNRNPA2B1, HNRNPA3, HNRNPAB, HNRNPC, HNRNPD, HNRNPDL, HNRNPF, HNRNPH3, HNRNPM, HNRNPR, HNRNPU, HSPD1, HSPE1, ILF2, ITGB3BP, KIF20B, KIF22, KIFC1, KPNA2, LMNB1, LSM2, LSM4, LSM5, LSM6, LSM7, MACROH2A1, MAD2L1, MCM3, MCM7, MIF, MIS18A, MKI67, MRPL11, MT1E, MT1G, MT1X, MT2A, MZT1, MZT2A, MZT2B, NAA38, NAP1L1, NASP, NME1, NPM1, NUCKS1, NUCLEOLIN, NUDT1, NUF2, NUSAP1, ODC1, ORC6, PAFAH1B3, PARK7, PARP1, PBK, PCLAF, PCNA, PPIH, PRC1, PRDX2, PRMT1, PSIP1, PTGES3, PTMA, PTMS, PTTG1, RAD21, RAD51AP1, RAN, RANBP1, RBBP7, RBMX, RNASEH2A, RPA3, RPL14, RPLP0, RPLP1, RPS2, RPS23, RPS3, RPSA, RRM1, RRM2, SET, SFPQ, SIVA1, SKA2, SLC25A5, SMC1A, SMC2, SMC4, SNRPA1, SNRPB, SNRPD1, SNRPE, SNRPF, SNRPG, SPC25, SRP9, SRSF10, SRSF2, SRSF3, SRSF7, SSRP1, STMN1, SUMO2, TK1, TMEM106C, TMEM14A, TMPO, TOP2A, TPI1, TPX2, TUBA1B, TUBB, TUBB4B, TYMS, UBE2C, UBE2S, UBE2T, USP1, VRK1, YBX1, ZWINT

Column: 41421_2022_394_MOESM3_ESM.xlsx-IRS-Differentially_Expressed_Genes_DEGs_of_HFs_were_Identified_by_Function_FindMarkers_of_scran_R_Package_Using_Wilcox_Method_FDR_0_01_average_AUC_0_7
Caption: to hair formation. This pattern fits well with knowledge from seminal mouse studies10,19. Interestingly, SC**2**  Supplementary table S2
Genes (104): AP1M2, APLP2, AREG, ARF6, ARHGAP29, ATOX1, BASP1, BMP4, CAPNS2, CD47, CLIC3, COL1A2, CPM, CRABP2, CRNN, CTSC, CUX1, CYB5A, CYRIA, DBI, DEGS2, DLX3, DOK4, DSC1, DSG1, DYNLL1, ENC1, FABP5, FAM110A, FBP1, GATA3, GFRA3, GLTP, GOLGA7B, GPR37, ID3, KRT18, KRT25, KRT27, KRT28, KRT71, KRT73, KRT74, LBR, LMO7, LPAR6, MAL2, MFSD2A, MYH14, NACA, NBPF14, NECTIN4, NOTCH2, PADI3, PAQR5, PCDH7, PERP, PHLDA2, PKP3, PLXDC2, PRDX2, PSORS1C2, RAB25, RDH12, RND3, RPL26, RPL35, RPL37A, RPL6, RPL7A, RPLP2, RPS10, RPS12, RPS17, RPS18, RPS2, RPS23, RPS26, RPS29, RPS3, RPS3A, RPS6, RPS6KB2, S100A14, SAMD5, SCEL, SERPINB5, SLC27A4, SLC30A1, SNX3, SPINK5, STK17A, SULF2, SULT2B1, TACSTD2, TCHH, TFAP2A, TM7SF2, TMEM45A, TSPO, TUBA1A, TUBA1C, UCHL3, YBX1

Column: 41421_2022_394_MOESM3_ESM.xlsx-SC2-Differentially_Expressed_Genes_DEGs_of_HFs_were_Identified_by_Function_FindMarkers_of_scran_R_Package_Using_Wilcox_Method_FDR_0_01_average_AUC_0_7
Caption: to hair formation. This pattern fits well with knowledge from seminal mouse studies10,19. Interestingly, SC**2**  Supplementary table S2
Genes (52): ANXA2, APP, BCAM, C12orf75, CALD1, CAV1, CAVIN1, CD151, CD9, CDH13, CLTB, COL17A1, CRIM1, CXCL14, DIO2, DST, EFEMP1, EIF4A2, FGL2, FRZB, FTH1, GAS1, GJB6, GSN, HTRA1, IFITM3, IGFBP7, ITM2A, KRT14, KRT15, KRT5, KRT8, LAMB3, LAPTM4A, LGALS1, LMCD1, LMNA, LMO4, MT-ND1, MT-ND3, NFIB, PDPN, RARRES2, RPL34, S100A10, S100A6, SELENOM, SELENOP, SFRP1, SPINT2, THBS2, TNC

Column: 41421_2022_394_MOESM3_ESM.xlsx-FC-Differentially_Expressed_Genes_DEGs_of_HFs_were_Identified_by_Function_FindMarkers_of_scran_R_Package_Using_Wilcox_Method_FDR_0_01_average_AUC_0_7
Caption: to hair formation. This pattern fits well with knowledge from seminal mouse studies10,19. Interestingly, SC**2**  Supplementary table S2
Genes (266): ABHD13, ACP1, ACSM3, ADD3, ADIRF, APCDD1, APOE, ARF6, ARHGAP29, ARLN, ARMC10, ATOX1, ATP5MK, ATP6V0E2, ATP6V1C1, ATP6V1G1, AURKAIP1, AZIN1, BAMBI, BET1, BLMH, CADM1, CAMK2N1, CCDC25, CCDC50, CCND1, CD82, CDKN2B, CHCHD3, CITED4, CKMT1B, CLDN4, CLEC11A, CMC2, CNDP2, COA4, COMMD9, COMT, COPE, CRAT, CRYBB2, CTSB, CTXN1, CYB5A, CYC1, CYFIP2, CYP26B1, CYRIA, CYSTM1, DBI, DCXR, DENND10, DGAT2, DLX3, DSG4, EAF1, ECHDC1, ECPAS, EEF1B2, EFNA3, EIF1AX, EIF2B4, EIF2S1, EIF2S2, EIF3A, EIF3B, EIF3I, EIF3J, EIF5A, ENSA, EPCAM, EPHA2, EXOSC4, F12, FAM110A, FAM178B, FAM3C, FAM43A, FASN, FBP1, FRMD4A, GGCT, GIPC1, GJA1, GNG11, GTF2E2, H1-0, H3-3A, HACL2, HDLBP, HES2, HMGCS1, HOXC13, HSD17B10, HSPA14, ID2, IDH2, IFT57, ITM2B, JAG1, KCNK15, KCTD6, KIF21A, KIF26A, KRT25, KRT32, KRT35, KRT36, KRT82, KRT85, LAP3, LDHB, LGMN, LIG4, LLGL2, LMTK3, LPCAT3, LRATD1, LSM4, LTAP1, MAD2L2, MAPRE3, MARCKSL1, MCUB, MDFI, MDH2, MED4, METAP2, MFSD1, MKRN1, MOCS2, MRPL37, MRPS26, MRPS33, MSX2, MT4, MTCH1, MTURN, MUC15, MVK, MYEOV, NDUFB2, NDUFB4, NDUFB9, NDUFS5, NHP2, NME1, NOL3, NOTCH1, NPDC1, NPPC, NRP2, NT5DC2, PADI3, PCDH19, PDAP1, PDCD2, PDHB, PEBP1, PEBP4, PEX7, PFN2, PHLDA2, PKP3, PLBD1, PLEKHG1, PLPP1, PMAIP1, POLR2L, PPA2, PPP2R1B, PRDX2, PREP, PROCR, PSMB2, PSMB6, PSORS1C2, PTP4A2, RAN, RARS1, REEP4, REEP5, RGS14, RHOV, RLIG1, RNASET2, RND3, RNF145, RNF149, RNFT1, RNPEP, ROBO1, RORA, RPL19, RPL23A, RPL27, RPL35, RPL37, RPL37A, RPL7A, RPLP0, RPLP2, RPS10, RPS12, RPS14, RPS17, RPS2, RPS26, RPS28, RPS29, RTRAF, S100A3, S100A4, SAMD8, SCIN, SDHB, SERBP1, SERINC2, SF3B5, SFN, SH3YL1, SIL1, SLC16A9, SLC27A6, SLC30A1, SLURP1, SMAGP, SMS, SNX3, SOX21, SP6, SSBP1, SSR4, STK17A, STK17B, STMP1, STRAP, SUCLG1, TACSTD2, TESC, TFAP2C, TGM1, THOP1, TIMM8B, TLCD1, TM7SF2, TMEM132A, TNIK, TOMM5, TRAPPC6A, TSPO, TXN, UACA, UBFD1, UQCRH, UQCRQ, UROS, WLS, WNT10A, WNT10B, YBX3, YWHAB, ZDHHC21, ZKSCAN1, ZMPSTE24, ZNF385A

Column: 41421_2022_394_MOESM3_ESM.xlsx-ME-Differentially_Expressed_Genes_DEGs_of_HFs_were_Identified_by_Function_FindMarkers_of_scran_R_Package_Using_Wilcox_Method_FDR_0_01_average_AUC_0_7
Caption: to hair formation. This pattern fits well with knowledge from seminal mouse studies10,19. Interestingly, SC**2**  Supplementary table S2
Genes (143): ACER3, ADH5, ADIRF, ALDH1A3, ALPL, AP2M1, ASS1, ATP6V1G1, BAMBI, BAZ1A, BMP2, BNC2, BSG, BTF3, CD164, CD63, CERS4, CITED4, CNN3, COL16A1, COL17A1, CST3, CSTA, CTHRC1, CTSH, DAPL1, DIRAS1, DLC1, DLX3, DLX4, DUSP14, EDNRA, EFNB1, EIF4A1, EML4, EPHA1, ERG28, FABP4, FABP5, FAT2, FBLN1, FHL2, FOXP1, FSCN1, FTL, GGH, GJA1, GLI3, GPNMB, GPRC5A, GRN, GSTM3, GSTP1, H2AJ, HMGCR, HOXC13, ID1, ID2, ID3, IDI1, IFT57, IGFBP2, IGFBP6, ITGA6, ITGB1, JUNB, KRT23, KRT25, KRT75, LAMC2, LAPTM4B, LDHA, LDHB, LRP1, LY6E, LZTS1, MAP1LC3A, MARCKS, MARCKSL1, MDFI, METTL9, MLF2, MSX2, MT1E, MT1X, MT4, NAV2, NID1, NME1, NPC2, NPW, NUDT14, NUP42, PADI3, PALMD, PHLDA3, PJA1, PKM, PLIN2, PMEPA1, PRDM1, PRDX4, PRDX6, PSMD8, PTK7, PTPRS, RARB, RPLP0, RPLP1, S100A10, S100A13, SCARB1, SCARB2, SERINC2, SERPINB13, SESN3, SLC3A2, SLC7A8, SMPD2, SNRPN, SPHK1, SPINT2, SQLE, SRM, SSR4, ST3GAL4, STAG2, SYT7, TAX1BP3, TCHH, TERF1, TIMP1, TIMP3, TM7SF3, TNFRSF12A, TSPAN1, TSPAN15, UGDH, UNC5B, YWHAQ, ZFHX3, ZNF503, ZNF770

Column: 41421_2022_394_MOESM3_ESM.xlsx-Mela-Differentially_Expressed_Genes_DEGs_of_HFs_were_Identified_by_Function_FindMarkers_of_scran_R_Package_Using_Wilcox_Method_FDR_0_01_average_AUC_0_7
Caption: to hair formation. This pattern fits well with knowledge from seminal mouse studies10,19. Interestingly, SC**2**  Supplementary table S2
Genes (508): A1BG, AAMDC, ACAT1, ACAT2, ACP5, ACTB, ACTG1, ADGRG1, ADH5, ADI1, AGPAT2, ALDOA, AMDHD2, ANAPC11, ANKRD39, ANXA5, AP1S2, AP2B1, AP2S1, AP3S1, APCDD1, APOD, ARF4, ARHGDIA, ARL2, ARL6IP1, ARPC1B, ARPC3, ARPC5, ARPP19, ASAH1, ATOX1, ATP1A1, ATP5F1E, ATP5ME, ATP5MF, ATP5PF, ATP6AP1, ATP6V0B, ATP6V0E1, ATP6V0E2, ATP6V1D, ATP6V1E1, ATP6V1F, ATP6V1G1, ATRAID, B2M, B4GALT5, BACE2, BAMBI, BBC3, BEX3, BHLHE41, BLVRA, BLVRB, BMPR2, BNIP3, BOLA3, BRI3, BRK1, BSG, C1orf122, C21orf91, CABLES1, CALD1, CALM1, CALM3, CALR, CALU, CAMTA1, CANX, CAPN3, CAV1, CAV2, CAVIN3, CCDC107, CCDC171, CCNG1, CCNI, CD44, CD59, CD63, CD81, CD99, CDC16, CDC42EP3, CDH3, CDK2, CELF2, CFL1, CFL2, CHCHD6, CHL1, CHMP1B, CHMP5, CHPT1, CIB1, CIRBP, CISD1, CISD2, CLCN7, CLTA, CNN3, CNP, COMMD4, COMT, COPRS, COPS8, COX17, COX6C, COX7A2, COXFA4, CPQ, CPVL, CREM, CRYL1, CST3, CSTB, CTNNB1, CTSA, CTSB, CTSD, CTSF, CTSK, CTSL, CTSZ, CUTA, CYB561A3, CYB5R1, CYB5R3, CYBA, CYP27A1, CYSTM1, CYTH3, DAD1, DDRGK1, DDT, DEXI, DGCR6L, DHRS7, DNAJC15, DPP7, DUSP3, DYNC1I1, DYNLL2, DYNLRB1, EID1, EIF1, ELOB, ELOC, EMC10, EMC3, EMC6, EMC7, EMP1, EMP3, EPHX1, EPS15, ERP29, ETV5, EVA1A, FAAP20, FAHD2B, FARP1, FBXO25, FBXW5, FIS1, FKBP2, FMN1, FTH1, FTL, GABARAPL2, GLMP, GMPR, GNAL, GNAQ, GNAS, GNG11, GNS, GPAA1, GPM6B, GPR137B, GPR143, GPX1, GPX8, GSTO1, GSTP1, GTF2H5, GUK1, GYPC, H2AJ, H2AZ1, HACD1, HACD3, HADHB, HAGHL, HDDC2, HES6, HEXA, HEY1, HIBCH, HLA-A, HMGN3, HPGD, HPS4, HSBP1, HSD17B12, HSD17B14, HSP90AA1, HSPA8, HSPE1, IAH1, IDH1, IDI1, IER3IP1, IFI16, IFI27L2, IFI6, IFTAP, IGFBP7, IGSF8, ILK, INPP4B, ITGB1BP1, KCNAB2, KLF6, KRTCAP2, LAGE3, LAMP2, LAMTOR1, LAMTOR2, LAMTOR4, LAMTOR5, LAPTM4A, LDHB, LEPROT, LGALS1, LGALS3, LGALS3BP, LIMA1, LIPA, LMO4, LRMDA, LRPAP1, LYSET, MAD1L1, MAGED2, MAGEH1, MAP1B, MAP1LC3B, MAZ, MBP, MC1R, MCOLN3, MCRIP1, MDH1, MED15, MET, METTL9, MGST3, MIEN1, MITF, MLANA, MLEC, MLPH, MMP24OS, MORF4L1, MPV17, MRPL41, MRPL57, MSMO1, MSRB2, MT-CO1, MT1F, MVP, MYDGF, MYL12A, MYO1D, MYO5A, NAA38, NANS, NAXE, NDFIP1, NDUFA1, NDUFA11, NDUFA13, NDUFA2, NDUFA3, NDUFA5, NDUFAF3, NDUFAF8, NDUFB1, NDUFB2, NDUFB4, NDUFC2, NDUFS4, NDUFS7, NEDD8, NENF, NICOL1, NINJ1, NME4, NOAZFP, NOP10, NPB, NPC2, NPL, NQO1, NSG1, NUCB1, NUCB2, NUDT14, NUP93, OAT, OAZ1, OCA2, ORC5, OSBPL9, OST4, OSTC, OSTM1, PAG1, PAQR8, PARK7, PARVA, PARVB, PCBD1, PCMT1, PDE4DIP, PEBP1, PEPD, PHB1, PHLDA1, PHPT1, PIN1, PIP4K2A, PIP4P2, PIR, PLEKHA5, PMEL, PMP22, POLR2F, POLR2L, POMP, PON2, PPIA, PRDX1, PRDX3, PRDX4, PRDX5, PRKAR1A, PRKD3, PRXL2A, PSAP, PSAT1, PSEN2, PSENEN, PSMA7, PTP4A1, PTTG1IP, PYURF, QDPR, QPCT, QPRT, RAB1A, RAB27A, RAB2A, RAB32, RAB38, RAB5C, RAB7A, RAB9A, RABAC1, RAC1, RDH11, RETSAT, RFLNB, RGS10, RHEB, RHOA, RHOC, RHOQ, RNF7, ROPN1, ROPN1B, RPN2, RPS27L, RRAGD, RRBP1, RTF2, RTL8C, RXYLT1, S100B, SAP18, SARAF, SAT1, SCARB1, SCCPDH, SCD, SCOC, SDCBP, SDHAF3, SEC11C, SEC62, SELENOH, SELENOS, SEMA3C, SEMA5A, SEMA6A, SERF2, SERINC1, SERPINE2, SH3BGRL, SIGIRR, SKP1, SLC25A4, SLC39A6, SLC3A2, SLC7A5, SLX9, SMIM19, SMIM29, SMIM30, SMPD1, SNCA, SNRPB2, SNX3, SOAT1, SOD1, SPCS2, SPECC1, SPG21, SPTBN1, SPTSSA, SQSTM1, SRBD1, SRP14, ST3GAL4, ST3GAL6, STARD3NL, STMN1, STRADB, STX7, SYNGR1, TALDO1, TBC1D16, TBC1D7, TBCB, TCEAL9, TCF25, TDRD3, TFAP2A, TFPT, TIMP2, TMBIM4, TMED10, TMEM126B, TMEM147, TMEM205, TMEM219, TMEM230, TMEM50A, TMEM59, TMEM98, TMSB10, TNFRSF14, TNFSF12, TOLLIP, TOMM7, TPP1, TRAPPC1, TRAPPC2L, TSPAN10, TSPAN3, TSPAN4, TTC3, TTYH3, TUBA1A, TUBA1B, UBB, UBE2E1, UBL3, UBL5, UCK1, UGCG, UQCR11, UROD, VAMP3, VAMP5, VAPA, VAT1, VDAC1, VEGFB, VIM, VLDLR, VMP1, VPS29, WDR1, WIPI1, WSB2, XPNPEP1, YBX1, YWHAE, ZFAND5, ZFYVE21, ZMAT3, ZNF428, ZNHIT1

Column: 41421_2022_394_MOESM3_ESM.xlsx-Immu-Differentially_Expressed_Genes_DEGs_of_HFs_were_Identified_by_Function_FindMarkers_of_scran_R_Package_Using_Wilcox_Method_FDR_0_01_average_AUC_0_7
Caption: to hair formation. This pattern fits well with knowledge from seminal mouse studies10,19. Interestingly, SC**2**  Supplementary table S2
Genes (155): ABI3, ACTB, ACTR2, ACTR3, AIF1, AKR1A1, ALOX5, ALOX5AP, ANXA1, ANXA5, ARHGDIB, ARL6IP5, ARPC1B, ARPC2, ARPC3, ARPC5, ATP5F1E, B2M, BST2, C1orf162, CALHM6, CALM1, CALM2, CAP1, CAPG, CAPZB, CD207, CD37, CD52, CD53, CD63, CD74, CDC42, CFL1, CIB1, CKLF, CLIC1, CNPY3, CORO1A, COTL1, CSF1R, CST3, CTSH, CTSS, CTSZ, CYBA, CYRIB, DDX5, DUSP1, EMP3, EVI2B, FCER1A, FCER1G, FCGBP, FCGRT, FGL2, FMNL1, FOS, FTL, FXYD5, FYB1, GLIPR1, GLRX, GMFG, GNAI2, GPSM3, GPX1, GSN, HCLS1, HCST, HERPUD1, HLA-A, HLA-B, HLA-C, HLA-DMA, HLA-DMB, HLA-DPA1, HLA-DPB1, HLA-DQA1, HLA-DQA2, HLA-DQB1, HLA-DQB2, HLA-DRA, HLA-DRB1, HLA-E, HPGDS, ICAM3, IFITM2, IL2RG, ITGB2, JUN, JUNB, KLF6, LAPTM5, LAT2, LCP1, LGALS9, LSP1, LST1, LTC4S, LY86, LY96, MNDA, MYL12A, NDRG2, NFKBIA, OGFRL1, OTULINL, P2RY13, PFN1, PLD4, PLEKHO1, PNRC1, PPT1, PRDX1, PSMB9, PTPN6, PTPRC, RAC2, RAP1A, RGS1, RGS10, RGS19, RGS2, RHOA, RHOG, RNASE6, RNASET2, RUNX3, S100A4, SARAF, SAT1, SDCBP, SERPINF1, SH3BGRL, SH3BGRL3, SPI1, SRGN, STK4, SUSD3, TIMP1, TMEM14C, TMSB10, TMSB4X, TSC22D3, TUBA1B, TXNIP, TYMP, TYROBP, UCP2, VASP, VIM, YWHAH, ZFP36, ZFP36L1
